Paper: PMC3525164
Gene lists read by software from the paper's tables and supplementary files (Rummagene). Names were converted to human gene symbols, whatever the organism studied; row order is not kept.

Column: 1479-7364-2-6-422.nxml--Gene
Caption: such individuals. Other alleles have also been correlated with life span in people (Table **1**)  Selected genes for which polymorphisms have been reported to correlate with human longevity3' APOB-VNTR5HTTACEAPOECETPGH1IGF-1RIL-10KLOTHOMTND2MTPNR3C1PI3KCBPPARGSHC1SIRT3THTLR4TP53
Genes (13): TP53, PPARG, CETP, TH, ACE, IL10, SIRT3, APOE, MT-ND2, NR3C1, TLR4, SHC1, GH1
